Source: Rummagene, which extracts columns of genes from supplementary tables. Genes are given as human symbols even where the study used another organism, and not in the table's order.

Genes (93): ABHD11, ANAPC11, AP1M2, APRT, ATIC, ATP5PD, BOLA2, BOLA2B, C11orf98, CHCHD1, CLDN4, COA3, COASY, COPG1, DPY30, DUS1L, ERAL1, ERGIC3, ESRP1, FLAD1, GEMIN6, GGCT, GPS1, JPT1, KDF1, KRT18, KRTCAP2, KRTCAP3, LAMTOR2, MRM1, MRPL12, MRPL14, MRPL17, MRPL27, MRPL53, MRPL58, MRPS16, MRPS23, MRPS34, MRPS7, MTX1, NAXE, NME1, NMRAL1, NOL11, ORMDL2, OXLD1, PAFAH1B3, PDCL3, PFDN6, PIGU, PLPP2, POLDIP2, PPP4C, PRSS8, PSENEN, PSMB3, PSMD11, PSMD4, PSMG3, PTRH2, PYCR1, PYCR3, PYM1, RNF181, ROMO1, RPL23A, RPN2, SCAMP3, SDF2, SERF2, SLC25A10, SLC35B1, SLC50A1, SLC52A2, SMIM22, SMUG1, STYXL1, SYNE4, SYNGR2, TMED3, TMEM223, TMEM258, TRAF4, TUFM, UQCC2, UQCC3, UQCR10, VAMP8, VPS25, YIF1A, ZDHHC16, ZNF593
Column: Table2.XLSX-Sheet1-Gene_Symbol

Genes (50): CDK8, CEPT1, DHRS12, DHRS7B, EFCAB8, MED1, MED10, MED11, MED12, MED13, MED14, MED15, MED16, MED17, MED18, MED19, MED20, MED21, MED22, MED23, MED24, MED25, MED26, MED27, MED28, MED29, MED30, MED31, MED4, MED6, MED7, MED8, MED9, OCEL1, POP1, POP4, POP5, POP7, QKI, RPP14, RPP21, RPP25, RPP30, RPP38, RPP40, SMIM29, TLCD1, TRAM1L1, TRIP4, ZC3H13
Column: Table1.XLSX-Sheet1-node

Paper: PMC10978584
